Paper: PMC12642059
Gene lists read by software from the paper's tables and supplementary files (Rummagene). Names were converted to human gene symbols, whatever the organism studied; row order is not kept.

Column: 41065_2025_603_MOESM1_ESM.docx-1-Gene_symbol
Genes (7): ALDH2 CD36 GLUL IL1B PTGS2 SERPINA1 TNF
